Paper: PMC9734637
Source: Rummagene, which extracts columns of genes from supplementary tables. Genes are given as human symbols even where the study used another organism, and not in the table's order.

Column: 239_2022_10079_MOESM1_ESM.xlsx-Population_summary-Unnamed_0
Caption: Supplementary file1 (XLSX 1106 kb)
Genes (24): ATP5PF, NDUFA2, C6, F5, ACKR2, CD80, SEMA4D, HMX1, C9, C6orf47, MSH5, UBA7, CLIC1, C5, CENPX, F7, GPANK1, TWF1, F9, C4A, ARHGEF15, C7, MAB21L3, F8
